Paper: PMC9364862 (part 4 of 4)
Gene lists read by software from the paper's tables and supplementary files (Rummagene). Names were converted to human gene symbols, whatever the organism studied; row order is not kept.

Column: 41586_2022_5060_MOESM14_ESM.xlsx-Myeloid-name
Genes (999): LECT2, NCF4, PIK3AP1, TAGAP, GK, CRYBG1, ASGR2, TIPE2, PRAM1, OR6N2, ARID3A, MS4A12, IL1A, SMG7, MILR1, ABI3, COLEC12, CD6, IGLON5, AZU1, ZP3, CX3CR1, ALOX5, CLRN3, SOWAHD, MYO1A, IL19, C9, LITAF, CD22, SH3BP5L, CD300LF, ADAP2, SLAMF1, HSH2D, PCP2, CFAP45, OTULINL, SMIM9, FCGR2B, TREM2, DUSP12, MAP3K8, MARCHF1, OPRM1, ARHGAP45, TMEM230, RCBTB2, MBD3L5, NECTIN4, SIGLEC9, ITLN1, SDR9C7, TBC1D3, PMFBP1, KLRC4-KLRK1, PTGER4, GIMAP2, CEACAM3, LY6G6C, OLFML1, TNFSF14, IL20, FERMT3, ALOX15B, TLR4, REL, IL21R, BEST1, ADAP1, CFP, RAB31, ARHGAP25, KIR2DS5, KYNU, ABCA6, RNF135, SLAMF6, C4BPA, CYRIA, CCR2, IFIT2, OR2L13, CPM, OR2T29, LTB, WNT9B, CMKLR1, DHRS9, CD93, AFMID, NRROS, TREML4, TREM1, FCGR3A, OR2B11, S100A9, EVI2B, ITGAL, OLIG2, TSHR, ZNF267, ACTL9, SIRPD, CCL14, IRGC, ADGRE1, STXBP2, SLC36A1, FAR2, RNF144B, CLEC10A, LRRC25, TLR8, EMB, ARMC9, ZBP1, SPATA25, DPYS, METRNL, CCL1, MARCO, SRGAP2B, CYLC1, RAB39A, SV2C, IL10, CTAGE15, ZDHHC19, OSM, DHX57, AGRP, LILRA1, CD300E, GRK2, SLC24A4, SIGLEC11, IQGAP3, IKBIP, TAS2R40, KCNE3, CCDC152, SCNN1A, CCL23, KCNMB1, SLAMF9, MR1, CCRL2, MFSD1, ATP6V0C, SDS, PFKFB3, ADGRE3, SDSL, LYN, ITGAM, FRAT1, PDE6H, PLEKHO1, TRIM58, CTLA4, ADGB, BTK, GCNT1, FFAR3, CD163L1, HLA-DRB5, ILDR1, LIM2, SEPTIN3, HDX, ALOX5AP, TNFRSF1B, SGSH, MYB, ZGLP1, FUCA1, RACGAP1, RGS18, AOAH, FCAR, RAC2, TIFAB, ITPRIPL2, HENMT1, CD1A, FCGR3B, APOBEC3A, SLC15A3, HLA-DQB1, RUBCNL, TVP23A, FFAR2, GDI1, FLT3, LILRB4, SNX20, GGTLC2, ACP5, CARD16, MERTK, CSF3R, MS4A1, DAB2, SIPA1L1, KRT36, ALOX12B, SLC18B1, TSPOAP1, LILRB3, PLA2G2C, CCL13, IFNAR2, NLRP3, MS4A6A, LFNG, CD72, NUDT1, SIDT1, SPINK6, CYTIP, ASCL2, CASR, ADAMDEC1, KLHL33, OLR1, RNF149, OSTN, RETN, METTL22, RASSF6, CD4, HLA-DOB, CCL3L3, CIITA, RPS6KA1, CLEC9A, ANKRD13D, CR2, ARHGAP18, NSUN7, KIR3DL3, CD83, RNF166, H3-5, KAT8, NIBAN3, GPR34, UBAC2, NEURL2, IRF8, OAS1, IL24, NKG7, OR8U3, LILRB2, CD244, ARL4C, MYCL, FCHO1, IL17RA, DCANP1, SPIC, METTL9, ITGA4, PDCL2, VWA5A, LST1, CLN8, OR8B2, SH2D3A, SIGLEC12, CCL4L1, RASGRF1, AMPD2, SCIMP, STAB1, ZRSR2, PLAU, CTSC, IFNW1, TREML1, SIGLEC10, CD5L, TBC1D2, IL10RB, KIR2DL4, VSIG4, ATP6V1G3, C3orf22, SULT1E1, VSTM1, GPR141, EDDM3B, CDCP1, APOBEC3A_B, ARHGDIB, IL18, S100A11, SPI1, ZCCHC12, PIK3R5, TFRC, NABP1, VNN1, SLC37A2, DCSTAMP, RGS1, SLAMF8, NSUN5, P2RY13, FIGLA, FCRLB, AMPD3, GDF15, SAG, YY2, EBI3, SCIN, MMP9, CETP, SIGLEC7, ZAR1L, LYPD8, TFCP2L1, CD101, HLA-DRA, TRAPPC5, CD14, PAX8, GNAT2, CXorf65, SIGLEC6, TRPV4, ASGR1, HAS1, RASGEF1C, CST7, HAMP, LILRA4, CPQ, RAB37, OASL, PRDM1, TIMP1, GHDC, ARHGAP30, CORO1A, HCST, HPS3, SAMSN1, ST8SIA4, PDE1B, MCF2L2, DTHD1, LILRA6, SH3BP5, PRND, CD28, GNAI3, PSCA, CD74, LYVE1, CXCL16, TMEM236, KRTAP10-3, RUNX1, UCP2, PILRA, TMPRSS13, TNFRSF14, TLR7, CCL3, SDE2, MMP8, BECN2, SLC7A7, C10orf105, ACTRT1, ZNF710, CLEC4G, DUSP10, FFAR1, SLFN11, MRC1, CSF1R, SIGLECL1, TMEM52B, RNASE2, H4C11, TRPM2, CD200R1, SUCNR1, MMP19, CCL3L1, ADAM28, CYTH4, MNDA, LPAR6, CSF2RB, GPR132, CREG1, ALDH3B1, TNFSF13, HPSE, HNMT, PPM1M, CLEC12A, C22orf42, RIN3, PLTP, CXCL5, CD8B, KCNH4, LGMN, C19orf84, ASPRV1, RFPL2, ADGRE2, PPT1, LYPD2, GPR171, MFSD2A, CMTM2, OTOP2, H1-5, CATIP, RNASE3, CCR1, LGALS2, UPK3A, ADORA3, SLC43A2, CIMAP1B, WAS, TLR6, POU2F2, OR2L3, P2RX4, KIAA0930, SLC25A19, NFAM1, OLIG1, CLEC6A, GLIPR2, LY6G6D, ENTPD1, RNF175, TCN2, MS4A6E, IL13RA1, MLXIPL, HOXA11, KRTAP10-4, HEXA, PLSCR1, B3GNT5, TBC1D3B, AKR1A1, VSIR, XCL2, MSR1, MBP, CXCL1, TBX1, FGL2, TMC8, IL12RB1, KRT13, FPR2, FMN1, UBASH3B, LILRB5, CTSK, KCNN4, CHI3L2, C1QA, TTC24, C10orf95, PTGER2, USF1, RPA2, IL2RG, P2RY6, CAMP, FOLR1, CD209, PLAC8, CYBB, NHLH1, HCAR3, NBPF14, MAFB, SELL, CIDEB, OR5AN1, TM6SF1, LAT2, CD1C, HCK, FNBP1, C11orf42, TNFSF12-TNFSF13, RAB32, ZFHX3, PLAUR, MPEG1, CD300LB, DCTN4, NCKAP1L, ZMYND15, SPMIP3, SNX10, CXCL8, INPP5D, RBPJ, A4GNT, NKAPL, CLEC4M, IRAK1, LPAR5, EIF2D, KCNJ15, NUAK2, CAPN14, ASPHD2, TYMP, TRPV5, SHMT1, PMAIP1, H3C11, GSDMD, ATP6V0D2, TAS2R38, FCGRT, PYDC1, BIN2, SYT6, VAMP5, LY9, SLPI, HLA-DMB, ZNG1A, RPL36A, SPATC1, APBB1IP, IGSF6, EEIG2, KRT20, IRAG1, S100Z, MUC6, FYB1, XYLT1, HLA-DRB1, BATF3, C16orf54, MS4A7, M1AP, EPB41L3, RLN3, MS4A4A, IFI16, IRF5, IL1RN, NSFL1C, STX4, CLEC7A, CALCR, GAS2L3, LGALS12, CD52, SLC16A6, GRB2, TLR1, SIGLEC1, PTAFR, DNAH17, PAPOLG, RAP2B, CALHM3, KLRC4, CCR3, COLGALT1, SPTLC2, SELPLG, CREG2, IL1R2, AGAP5, ARRB2, OR52K2, TUBGCP2, TBXAS1, TAS2R60, KCTD12, DOCK11, APOBEC1, CCL8, CLEC1A, PADI2, HLA-DQA1, CARD11, PUS10, MCEMP1, C1orf162, GNA13, OR8G5, GRK7, PIGX, VAV1, CTSE, PTK2B, THBD, AGPAT4, C1QB, CTSD, MPP1, HLA-DPB1, TYROBP, PRPF38B, HLA-DOA, HLA-DPA1, OR8G1, STK26, BCL2A1, SERPINA1, CD84, SMIM35, C1QC, SELENOP, NLRP12, IRAG2, FKBP6, RPS9, OR52N2, TMIGD3, S100A12, GPR33, SPP1, BCAT1, CD44, GIMAP7, RASGRP4, TNFSF8, H2BC13, CORO2A, HLX, OR7C1, DPEP2NB, CCL25, AICDA, FXYD5, HOXB5, IFNL3, ACRBP, POTEI, SPIB, CR1, ANXA1, FOLR2, GHRH, OR8D2, TNFSF13B, RASGEF1B, GPR65, CLEC5A, MRO, DEPDC7, MPIG6B, IFI30, CNPY3, LILRB1, SLAMF7, DENND2D, IL1B, RPTN, CD300C, KLHL6, FCGR2A, MEFV, TRABD2A, DYRK4, CD53, PLPPR3, CXCR4, PLA2G7, SERPINB10, SH3BGRL, PPIAL4G, KRT23, DHX34, SRGN, LAIR1, SLC11A2, IL2RA, CD86, MACC1, OR5A2, CXCL10, CD200R1L, HMOX1, NFKBID, UNC93B1, TMEM37, QPRT, CEBPA, CCR5, CSTB, AGR2, PRPS2, CLEC12B, PARVG, FCRL6, TNFSF12, F11R, HCRT, CCDC170, F13A1, CLDN4, OR52K1, TRIM22, CYSLTR1, CD48, NPIPB4, ATP6AP1, POLR2E, BLM, VNN2, MS4A5, CASP1, PLEK, LIPN, FGR, DNASE2B, RNASE6, SLC46A1, HACD4, FPR3, FAM177B, CLEC4E, IKZF1, FCER1A, TAAR1, AIM2, ANPEP, H2AC12, ARHGAP22, PGA3, CEACAM4, ANKRD22, FPR1, SULT1B1, APOBEC3B, SLC12A3, NCF2, GPR183, CCL18, RNASE1, SASH3, C3AR1, DEFB136, VENTX, SCG3, CCL26, IGSF21, TGFBI, CLDN34, FCER2, RILPL2, MYO1G, AQP9, LTA, CCL4L2, RASSF2, THEMIS2, KLRK1, SIGLEC5, OR52W1, CD300LD, FMNL2, TG, GNA15, SIGLEC14, OLFML2B, HPS5, TAF1A, IPCEF1, NOTCH2NLA, SLC7A10, SLCO2B1, TMSB4X, TASL, NSMAF, CD163, PSAP, CCL16, TREML2, IL40, VAV3, TNFSF18, CD300A, PDSS1, LCP2, TRIM50, PRSS35, SDC3, SLFN14, HEATR3, KIR2DL1, NOD2, C3, RHOG, SLC46A2, FCAMR, CTSS, SLA, LCP1, APOBR, PIK3CG, RHBDF2, H1-3, FCN1, CASS4, RAB42, USH1G, CNRIP1, FAM187B, H4C7, CFD, C17orf107, DPEP2, RBM47, BLVRA, FCMR, H3C8, HCAR2, TRPS1, CD70, GNLY, APOBEC3C, PIK3CD, CXCL3, ITGB2, MAPK13, PLEKHO2, COTL1, CCDC22, TMCO6, CENPE, RAB20, SNX11, AVPR2, OR2L5, FCER1G, ARL5C, LILRA2, KCNE1, DAPK1, OPN3, RNF130, AHRR, CCL24, NLRP6, TLR10, DMXL2, COX4I1, CTSL, IL4I1, EYA2, OXCT2, KRTAP4-9, PSD4, MGAM, MAG, C2orf80, CSGALNACT2, SPZ1, SPN, JAML, GBP2, CACNA1F, LPCAT1, SMAP2, CREBL2, NSL1, TM4SF5, OXGR1, C5AR1, BLNK, LAPTM5, ADTRP, ITGAX, SIRPB2, MEPE, IL10RA, CLEC4D, LILRA5, GALNT6, BEGAIN, ANKRD66, MMP12, SIRPB1, HK3, HSPA6, APOC1, ABHD12B, CNR2, ADCY7, CTSA, HLA-DQB2, LYZ, DNMT3L, CLPB, CTU2, PIGR, NAGK, CD33, H4C13, ASCL4, SCO2, DOK2, OR13A1, SYCN, APOC2, MS4A13, MED12L, SYK, TNFSF9, SIGLEC8, GLIPR1, H4C6, OR8U1, ENPP2, S100A8, AIF1, IQGAP2, TSGA10IP, PTGS2, RHEX, P2RY12, PADI1, APH1B, RBL1, CCL7, HHEX, P2RX7, TMEM26, DGUOK, CHST13, CXCL2, TM4SF20, RHOH, TRIM14, H2BC9, H3C10, KLHDC7B, TGM3, CHST15, TNFRSF8, PSTPIP1, CLEC1B, KMO, SLC11A1, IL4R, MT1F, PRKCQ, CEACAM21, FCGR1A, VAMP8, PNMA5, BRCA2, ZBED11, PTPRC, UBXN11, C5AR2, H3C7, CTSB, PEX11G, OR8D1, TAS2R41, CD1B, HOXA1, HTR7, CALHM6, S1PR4, IL27, APOC4, CMTM7, TNF, MS4A14, ADAM8, MYBPC2, EDDM3A, FAM111A, CTSZ, HOXA6, TBC1D14, CD5, SNAI3

Column: 41586_2022_5060_MOESM14_ESM.xlsx-Neuronal-name
Genes (530): EPB41L2, C14orf132, IPCEF1, ANGPTL7, LRRC8B, OR10H5, NKAIN3, ARSD, REM1, ARHGAP15, CADM3, BRSK1, SECISBP2L, TMX1, ANTXR1, OXCT2, CCIN, ASPA, FRMD5, SLC38A12, PCARE, TMEM176A, SCN9A, ARHGEF16, BPI, LMTK1, ADGRG6, CEP290, SORCS1, FLRT3, CDRT4, SNCA, S100A6, PRIMA1, ITGA4, HOXC9, RUNDC3A, METTL24, ITGB4, TSPAN11, ITIH5, MAGEB17, TTPA, H2BC12, NMI, CPPED1, VAPB, APOBEC3C, MOXD1, CST5, CIT, HOXA2, NLGN4X, DCAF8L1, CBFB, CUBN, PLP1, DAAM2, TRPV4, RIPK4, NHLH1, RHOB, H2AC12, ETNK2, SERPINA5, ABL2, CNTFR, COL28A1, TRABD2B, S100B, VGLL3, LDHAL6B, MAB21L1, LCAT, BPGM, PDLIM4, FRMD4A, FXYD3, APC2, GPR149, TLDC2, OAF, TSPAN6, SLITRK5, GKN1, DEFB124, EXOSC9, SLFN13, BHLHE22, TUBA1A, MORC4, NEUROD1, SPATA6, SLPI, PNLIPRP2, RERG, SLC16A8, MARCKS, KCTD1, INSC, SCRN1, HOXA5, KCNG1, GIPC3, ALG6, SHC4, EPHA10, GDNF, THBS3, HPDL, OTOP1, GFRA1, LMF1, RIPPLY1, GRAMD2B, NACAD, TAFA5, TMEM174, CPEB1, APCDD1, CXCL17, NEK6, COL8A1, MBOAT2, NGFR, RAB36, S100A16, PSD2, PTPRB, NEGR1, KCNK5, ANXA1, SPMIP5, AWAT2, CD9, MATN2, CYP27C1, TMEM100, MAL, HOXA3, ACTL7B, PTPRJ, PLAT, SFSWAP, HAS2, HOXC5, FCRLA, MEGF9, SEMA3B, SLC22A23, SRC, ITGA2, NRBP2, PRCP, GRIK3, MAMDC2, SIM2, GAL3ST1, SPP1, S1PR2, ALDH1A3, FA2H, VANGL2, GPC4, C12orf76, ABCA8, TMEM278, NIBAN2, HOXD3, USE1, HR, SLC44A1, SLIT2, GNG8, KCNA10, L1CAM, MICALL2, STON1-GTF2A1L, PTPRZ1, HOXB3, CR1, HOXD8, GPM6B, MATN4, PRRG4, ADAMTSL1, RFTN2, CBR1, ARHGEF26, CHL1, ARMCX4, ANKRD65, KIRREL3, SPHK1, DEPDC7, HOXD4, SCN7A, TMEM72, PCDH10, SLC22A17, VPS25, KCNK17, ST6GALNAC2, ANGPTL1, CNKSR2, CNR1, P3H2, FAM114A1, S100A14, MAP4K5, JHY, ADGRB1, SLITRK2, MTSS2, MMP20, DOK1, SMUG1, CDKL1, CYP27A1, IFI35, PCSK2, NRN1, KCNJ10, XKR4, COMP, ZNF536, MT4, BCL2, ERCC3, NIM1K, CYP7B1, SBSPON, ABCA6, C19orf81, OLFM1, NCAM2, HOXC12, PRELP, RARRES2, C1orf198, WIPF1, SHISA7, ATP1B2, MTOR, POLR2F, LRIT1, MX2, ARHGAP39, HOXA6, C10orf90, ABCB5, HOXC10, DSPP, CIDEC, SPATA31D4, ANKRD33B, RALGPS2, MEGF6, PAPSS2, MT1M, GALR1, CES4A, EHBP1, OMP, CDKN2B, PSMG4, ERBB3, SAMHD1, HOXD9, LSMEM1, NPTX2, KLHDC8A, ART4, PLXNB3, KCNMB4, C3orf70, GAB4, SOX8, TMEM176B, TSPAN15, IGSF11, SERPINA4, ANK2, DTHD1, STON1, EFS, SCCPDH, NTMT1, FOXD3, ADGRB3, OR2K2, S100A5, TFAP2A, C1orf94, MMP17, BEST1, BACH2, HOXB4, B4GALNT4, HOXC8, KLHL26, RXRG, HOXC4, POU3F1, LRRTM1, MARVELD1, SOX4, FXYD1, MEGF10, FAM135B, GDF1, MMD2, SDC3, COG6, OVCH2, APOC1, KLHL29, FAS, SLITRK6, RTKN, CADM4, TNC, CNKSR3, FAM171A1, GULP1, HSPA12A, C8orf89, TTR, GRIN2C, CERS1, HOXB6, GRAP2, CLIP3, SOX10, POMT2, FOXD1, CBR3, PLEKHB1, RFX4, BBS2, KCTD14, PLPP4, OR10H3, C5, SCG5, ALDH1A1, ST6GALNAC5, LRRCC1, FAM181B, PRKCA, TRDMT1, LGI4, MMP19, FCGR2B, C9orf50, CIMIP1, BLID, SAP30BP, DLX2, TUBB2B, CXXC5, NFATC2, FIBIN, SRCIN1, FGF2, PRSS54, APOBEC3D, MAPK15, DHH, MACROD1, SOX2, CDC42EP1, GFRA3, WNK4, GBP7, NRXN1, PTPN13, GARIN6, SLC5A7, CALHM5, FXYD7, NTM, S1PR3, DNAJC6, CELSR2, COL9A3, PICK1, HCAR3, AKAP12, FBLN5, ITPR3, BMP8B, B4GALT6, VWA1, GBP3, PPT2, GPR179, DOCK7, LHCGR, NR2F2, ANK3, SOWAHA, FLRT1, OTUD6A, DLX1, CAB39L, MYOT, TUBB4A, HMG20B, TFAP2B, COTL1, ARAP2, CNN3, RASGEF1C, GBP2, NLGN3, IQGAP2, OR4F15, SYT11, CLDN2, CD44, TMPRSS5, SLC35F1, TEKTIP1, TENM3, OTUD7B, CORO2A, CYB5R2, TMOD2, PTPRN, COL5A2, PCDH1, ANO7, EGFL8, GAS7, GNG2, AOC3, EID1, OTOR, CTXND1, PTPRS, H4C6, ZNF695, RASGEF1A, TTLL4, TRPV3, ACKR1, LPAR1, CACNG7, SMIM15, PHLDA3, PABPC5, NRXN3, SYT3, PUF60, SOX1, AP1M2, SHISA9, EFCAB11, PHB1, CDH19, SCD, FCER1A, HEPACAM, FHDC1, COL5A3, TTYH1, PDGFA, C11orf91, RBP1, AGAP1, KRT86, RND2, F2RL2, ALDH3A1, TC2N, AFAP1L2, TSPAN5, MVB12B, GEMIN8, PBX4, SLC15A3, GPR155, ANGPTL3, ENDOD1, HTATIP2, WNT6, IL25, PDE9A, KCNS1, AOC1, MRGPRF, TYRO3, HOXC6, SRMS, LYPD6, GAS2L3, NAT14, TVP23C-CDRT4, VIM, MBL2, TRAF1, STK32A, ACTRT2, RGR, SOX13, SCARA3, B4GALNT1, DUOX1, ASAP2, MMP28, INPP5F, TRIM9, RDH8, GBP1, ID4, GTF2A1L, CPSF4L, TIMP4, OR5AU1, GPRC5D, ITGB8, FNDC11, RELN, RHAG, LRP6, MFAP3L, MFSD2A, CA6, PLSCR4

Column: 41586_2022_5060_MOESM14_ESM.xlsx-Pericyte-name
Genes (588): COLEC11, SOX13, TRIM29, SLN, RAD51C, OBP2B, COXFA4L2, EPOR, FGFBP1, PDE4C, PRG2, COX4I2, CPM, SLC10A4, PRXL2A, SNX31, ATP1B2, FAM25G, REM1, EVA1B, BGN, ANO1, CYP2S1, ENPP1, CIMIP1, PCDH17, ANGPT2, TRERF1, ADRA2B, SLC22A6, CYSLTR2, NCK2, SCGB1D1, ARHGDIB, LDLRAD3, FGF19, PIP4K2C, CD248, PPP1R14A, C20orf141, DTX3, TMEM74B, FOXC2, SNX33, OR9A2, MOCS1, PGGHG, SSBP4, CCDC3, OAF, ALLC, NEMP2, TRARG1, MYL9, C20orf202, TLE1, RNLS, IBSP, LRRC36, TPPP3, GABRD, VAV2, NFASC, ADAMTS12, CMAS, OR5T2, FCGR2C, OC90, BCAS3, SRPX2, TESPA1, SCN7A, CLEC11A, KHDRBS3, SHISA6, TPSG1, SCN4B, AKAP4, PCDH18, RNF26, ANGPTL8, EPHX1, C7orf33, SIRPG, KIRREL1, TNFRSF1B, TBX2, NPY1R, THBS4, DAAM2, FHL5, ARHGEF17, PLA2G2E, LASP1NB, LMOD1, RADIL, MGAT3, KASH5, SMIM3, WFDC1, TMEM200B, HOXC11, FFAR1, OR5M1, KRT82, NRIP2, DIPK1C, EXD3, HIGD1B, TRIM42, RGS8, FOXL1, SPATA31D4, SPARC, TAS2R41, EFTUD2, ABCC12, CPA2, CDK5R2, NBL1, PLAT, FN1, IZUMO1R, BMP4, CELSR2, CALHM5, TPSB2, PLA2G2A, WASHC1, PTEN, CD37, PLCE1, OR4S2, DLGAP3, SMIM12, TTYH1, MUSTN1, FOXF2, SLC16A12, ADGRF1, AOC3, LDHB, MUC12, PTGDR2, KIF12, HTN3, SH3RF1, ENPEP, LRRC32, AVPR1A, TUSC2, HMGCLL1, ADGRF5, RNF227, PRCD, GUCY1B1, HIC1, SIX2, OR6B1, FRMD3, PLXND1, IMPA2, DCAF8L1, FOXQ1, GPR32, OR7C1, EBF2, NFATC4, IL1R1, MAS1L, ADAMTS1, BCAM, DYNLT5, CCDC102B, CCDC86, FCRLB, POMP, PMP2, FGF3, SHISA2, APOD, OR10H5, PAWR, TBX3, RNASEL, TRPC4, ASAP2, OBP2A, SPECC1, KRT75, HGF, LIF, COL3A1, TFPI, SETBP1, FOXS1, PCK1, PCDHB16, NPY5R, IFITM5, MAP1B, TGFB3, SHANK1, SLC8A2, LRCOL1, CSPG4, TSPAN31, TUBB4A, SAXO4, INMT, TRABD2B, KRTDAP, MTHFD2, SLC1A2, LRRC17, DUSP15, CABS1, PLOD1, CLDN8, CCN2, CYP4Z1, PRG3, ARHGEF7, ITIH6, TMEM51, PABPC5, RTN4RL2, RASD2, CRHR2, ABCA4, MPIG6B, LHX1, C16orf82, RDH8, LRRC10B, FBLN7, MX2, DDIT4L, OR5H6, CNOT12, RNASE7, TMEM184B, FOXF1, SH2D2A, LY6G6C, TRAPPC3L, GPR153, ADORA2B, ZP1, TSPAN15, GUCY1A2, FXYD6-FXYD2, GARIN4, PRPF18, THY1, STOX1, SHMT2, EDNRA, SLC2A3, CTAGE9, KITLG, OR7A5, RPTN, OR2M5, P2RX3, ACCSL, CRISPLD2, TNP1, MS4A10, SLX4IP, RNASE13, ADAMTS9, KRT86, IL34, FOXD4, THPO, ENTPD2, MUC17, BMP5, PDE5A, DACH1, RSAD2, TCEAL7, IFIT3, EDNRB, PLA2G2F, FJX1, CDH11, P2RX4, ETV7, GSC, GCM1, PRTN3, TMEM239, OR5H15, PDE7B, NOTCH3, SMIM10L2B, CENPP, ZBTB46, RHOJ, NR2F2, PDE1B, SLC4A11, PTPN9, MRGPRF, AGT, SGK2, CLP1, HOXB2, RNF113B, KCTD15, RXFP3, TMEM92, OR7A10, AKAIN1, SPINT2, HEYL, ADCYAP1R1, SPRY4, COL1A2, NGFR, ELAVL3, NCF2, OR6P1, TLE6, FBLN1, CPA4, STAMBPL1, EGFLAM, ITM2C, PHLDA1, NEURL1B, ITGA1, VSTM4, SERPING1, C8orf48, SGIP1, C11orf96, PRR35, DYDC2, OST4, FXYD6, TCF21, TCHH, ABO, MSC, NUPR2, EPS8L1, NECTIN1, FABP12, IL36R, RGL3, CPE, CHSY1, MUC4, CALHM1, FAM170B, DPF1, TMEM273, CSRP2, CHST1, ABHD16B, CORO7, KRT77, RERG, PELO, ZDHHC1, GNAI1, ACTR6, SMOC2, CLCN1, HOXC10, WNT10A, HS3ST3B1, ZFHX3, AMELX, UFSP1, SRC, RGS16, HAPLN2, DEFB108B, GPR4, ARHGEF28, PHOSPHO2-KLHL23, HLX, DLC1, SULT2A1, FAM13C, ENC1, PDGFRB, FCRLA, TGFB1I1, ASPHD1, ARHGEF25, NRGN, C2CD2, AGTR1, LASP1, DLX6, WFDC8, ARHGAP6, CD38, GFRAL, DMP1, ADAP2, SOWAHB, DCLK3, ADAMTS4, PTPN13, LCN1, FGF1, PLA2G5, STEAP4, COL5A3, OR6V1, COLGALT2, GOLM1, OLFM2, SELENBP1, MEIS3, CAMK2N1, SST, GPR176, EIF5AL1, PLEKHG3, PABPN1L, ISYNA1, SLC17A7, H2BW1, FABP4, FNBP1L, ECM2, IRAG1, HSD17B3, COL9A1, ANXA13, ADCY1, ARHGAP44, YPEL4, GGT5, BHLHE22, C10orf120, LZTS1, ADORA2A, RIPOR3, PEAR1, KCNE4, RGS5, DENND2A, OLAH, EFHD1, KIF25, GPER1, ERRFI1, MTHFSD, LRRC4B, CDH6, CYP4X1, MGP, AGAP2, TRIM62, EBF4, CFAP300, CCDC92, RFX8, NGF, MEOX2, ACTA2, BMP2, GJA4, NDRG2, EBF3, CYB5R2, CACNA1H, NTF3, ELOVL2, DEFB124, NYNRIN, RASGRP2, MEST, ATP8B4, ERP27, P2RY14, MAML2, EPB41L1, MCAM, IL17B, ARHGAP42, ARHGAP15, PDE10A, SPINK7, NLRP4, GPAT2, STUM, BST1, ADGRA2, NRARP, AXL, EPS8, PTH1R, GBGT1, GDF7, NIBAN3, TMPRSS13, CTAGE15, PLXDC1, MPZ, WNT6, NDUFS2, CCL8, OR51E1, ADAMTSL3, CDC42EP1, TPPP2, CXCL2, CLMN, DNAJC6, INSL4, ACHE, P3H2, SNUPN, OR2A5, FCGR3B, COL6A1, OR7A17, DCBLD1, FFAR3, SLC45A1, ADISSP, SLC22A3, KCNJ8, CENPV, EHD2, HOXD4, GDPD3, NID1, IL33R, MUC3A, AARD, FHL3, CSNK1E, C3orf70, RNF152, ECM1, STEEP1, S1PR3, ABCC9, EPHX3, EBF1, OR5J2, IFITM3, FAM162B, VASN, STAC, CCDC184, SYTL2, ADRA1D, MCPH1, DSPP, MYO1B, SPA17, CBFA2T3, UBA2, RIN1, TCF15, PAMR1, C9orf153, ADCY3, FABP9, KLHL23, PAPOLB, COL12A1, NTMT1, CALHM2, ASPN, TKTL2, IL1R2, INAFM1, CPA5, PRL, RTL5, ZNF705A, CHRD, VSIG2, OR6Y1, CHST2, GPR21

Column: 41586_2022_5060_MOESM14_ESM.xlsx-vSMCs-name
Genes (345): TMEM184B, ECRG4, PDE4C, RNF113B, CIMIP2B, B4GALNT4, UQCRHL, ANGPT2, P2RY14, DTX3, SDHAF2, SLC22A3, PDIA5, MSC, PICK1, MT1M, FRZB, WFDC2, PTGIR, CLMN, EBF2, BCAS3, MRGPRF, OBP2B, SLC6A12, NRARP, LDLRAD3, EBF1, EHD2, LZTS1, CACNA1A, MYMK, KRT82, WFDC1, AOC2, CACNA2D2, PRPF18, FAS, CD9, NDUFS2, PRKAR1B, IRAG1, NTF3, STUM, OR6Y1, ADAMTS10, ISYNA1, PLVAP, CBL, LRRC4B, KCNK3, RGS5, ZFHX3, C1QTNF2, ARTN, KCNA5, MS4A10, MT1E, AKAP12, ZP1, ST6GAL2, CPE, MYLK, PCDH1, CDC42EP1, KRT75, CDH6, EGFLAM, COX4I2, CALHM2, CIMIP1, ACTA2, LMOD1, VSTM4, CLCN1, DMP1, APOL6, GPR21, OR6B1, CDX1, NPHS2, CDK5R2, ITIH4, SNCG, LGR6, PRSS55, PLA2G2A, SHMT2, ELOVL5, SLC22A2, ADCY3, AEBP1, THPO, PLA2G2F, TAC4, TINAGL1, TMEM270, CBLN1, RGL3, KCNQ4, CALML5, MT1B, MAP2K6, ADAMTS1, MOCS1, PARD6G, CCDC3, SMURF1, GP9, FHL5, TIMP1, MMRN2, SPECC1, SLC2A3, MOB2, PCK1, AXL, LAMA3, SOX13, CELF3, PTGER1, OR51E2, TPM4, TRPV2, FOXD2, GAL3ST1, RNASE13, ELANE, STAC, PCP4L1, OR5H6, SPINT2, OR10R2, TMEM74B, ID4, PABPN1L, TMEM51, NFASC, IGFBP7, NTRK3, RIIAD1, MCPH1, VASN, UBA2, FOXL1, TBX2, CSF1R, PLCE1, ITGB3, OR7C1, OR6V1, PGF, RGS8, CIDEC, MEF2B, ITGA8, NRIP2, OR51E1, PDE10A, KCNB1, DLX3, GCM1, FXYD3, PTH1R, ELN, SCGN, HOXB2, CBFA2T3, KLHDC7A, AMIGO2, LRRC10B, SAXO4, CABP1, MRGPRD, RBPMS2, ETV7, PPP1R14A, NTRK2, TMEM181, CIB4, PDGFRB, PLA2G5, FOXM1, COL5A3, CA9, KBTBD13, CRISPLD2, CAMK2N1, FOXS1, C1QTNF1, SGK2, BLACAT1, ADAMTS4, BRSK2, GJC1, ADAMTS9, NEURL1B, RADIL, TMEM35A, NT5C1A, BRD4, ATP10A, CPA1, ADAP2, ARHGEF7, BGN, SLC8A2, C20orf202, HIGD1B, SPRY4, CYB5R2, NPRL3, EPHX3, SYN1, ACCSL, FOXC2, C3orf70, BHLHE22, TPPP3, TOX2, RASL12, TBX18, NPAS4, RGS16, NCS1, MT2A, PRSS58, SNX33, C11orf96, GPRC5C, CSPG4, PDGFA, SOHLH1, DRD1, NFATC4, NOTCH3, KLHL23, WTIP, TRIM72, CHSY1, MAS1, COL18A1, CSNK1E, ENPEP, WNT10A, MCAM, RGS7BP, EDNRA, PDCD11, KCNMB1, DACT3, ATP1B2, ECM2, IL24, UBAP1L, NR2F2, IGFBP4, RIPOR3, HAUS7, ADORA2B, PCSK7, ATG101, SLIT3, MUC4, TPM2, SUSD5, RGS4, SPARC, ACAN, WNT6, GNG8, CALML3, GCNT4, KIRREL1, LRRC17, RNF152, CARMIL1, MYL9, GPR4, MGAT3, S1PR3, EXD3, BCAM, SLC6A7, ADIRF, TNP1, DAAM2, CHRD, GGT5, SMIM12, PRPH, KRT84, INMT, AOC3, TAGLN, CACNA1H, MYH11, PLEKHG3, GDF7, PEAR1, FOXF1, MTHFD2, SLC6A9, TNNC2, MUSTN1, SPARCL1, ADGRA2, KIF12, PRLR, AIRE, GJA4, ADRA2B, BMP1, TLE1, PTP4A3, TPSG1, NECTIN1, CRHR2, OR51F2, CORO7, CX3CL1, SOD3, JAG1, GPR20, LASP1NB, IL17B, NAXD, SMOC2, ANKRD29, NODAL, CDC14B, GPAT2, LDOC1, SMIM3, TLDC2, ANO1, TGFB1I1, HEYL, RDH8, LRRC32, SLC45A1, C8orf48, CTXN1, HAPLN2, DSPP

Column: 41586_2022_5060_MOESM15_ESM.xlsx-vCM1-gene
Genes (63): FHL2, CCBE1, CDH13, CLEC2D, AQP7, PDE1C, KCNMB2, PDE1A, GRIK2, FGF12, CHRM2, L3MBTL4, GRXCR2, BRINP3, CORIN, FBN2, CACNB2, TMEM178B, DAPK2, FHOD3, KIF26B, PLEKHA5, SLC16A7, LIMCH1, FBXO40, FILIP1L, DGKG, MGAT4C, ADGRL2, SGCD, TMEM65, SPHKAP, MLF1, ADGRD1, CCDC141, PPP1R12B, PDZRN3, AUTS2, PLCB4, PPP1R1C, CD36, ASB15, CPNE5, ESRRG, MYOM2, FSTL1, GPC5, MLIP, ARL15, THSD4, MACROD2, ACACB, PBX1, NTN1, PRELID2, ADRA1A, NCALD, GAS2, SEMA5A, FBXL17, TRIQK, TENM3, TNNI3K

Column: 41586_2022_5060_MOESM15_ESM.xlsx-vCM2-gene
Genes (25): SLC25A4, TXNIP, TNNI3, GADD45G, PDK4, HSPB1, PLN, CSRP3, CKM, MYH7, ACTC1, TCAP, MB, MYL2, ANKRD1, FRMD5, MYL12A, UBC, ACTB, TNNC1, JUN, LMOD2, CRYAB, HS6ST3, EIF1B

Column: 41586_2022_5060_MOESM15_ESM.xlsx-vCM3-gene
Genes (390): C3orf52, HSP90B1, SUSD1, CORO1C, PPP2CB, ITGA5, NT5C2, XIRP2, PTPDC1, RAPGEF1, MCU, IPMK, GAK, SLC38A2, DLG1, SLC2A13, CLIP1, MYO1E, EYA4, HOPX, NUMB, CCDC6, PDE8A, LUZP1, MARCHF5, RHBDL2, EFNA5, RUSC2, FHL1, PFKP, EPB41L4A, OBSCN, ARHGAP23, FLNB, KLF7, SSH2, ZSWIM6, RBMS1, CAV2, MAP3K3, KDM4C, DAPK3, MYL6, HSPB7, TNFRSF11B, KALRN, NRAP, ATP6V1F, CTNNA1, ATP13A3, RDH5, ZNF385D, MROH1, PALLD, MYPN, IL1RAP, OSBPL6, RALGAPA2, CREB5, RASAL2, TNFRSF12A, ETV6, FNDC3A, TPM3, DYSF, PICALM, SLC39A14, NR3C1, JPH1, GFOD1, RUNX1, PHACTR4, ROR1, VCAN, PLOD2, SSBP3, ARHGAP35, SLC35F5, PACS1, NAMPT, TRIO, ARID4A, XIRP1, XPO1, SPAG9, ZBTB16, VCL, CALU, RNF122, DOT1L, MEIS2, MYH9, RUBCN, GRAMD1B, RTN3, IQGAP1, DNAJA4, CNN1, ZEB1, SORT1, CTIF, ACTG1, KCP, SRGAP1, ANXA2, PDE4B, RAB10, SLC9C1, ACSL4, UBASH3B, CUX1, PHLDB2, MAT2A, ABCD3, TMEM165, XRCC4, CAMK2B, PCBP3, SPTB, NPPB, RRAD, CHST3, KANK2, ITGB1, GNB1, WASF2, PMM2, MAN1C1, SLC7A1, HSPG2, DYRK1A, PHLDB1, LPP, MACF1, PACSIN2, AKAP6, SRPK2, PTPN14, VEGFA, EGLN3, RABGEF1, CDH2, TXNRD1, MCRIP1, GLRX3, PDLIM5, ATP2B4, PPP3CC, SSBP2, KLC1, PABIR3, IPO7, TNNT2, NFX1, SPMIP1, PRKCE, DGKH, UTRN, COL4A2, PTP4A2, SPMIP2, NRXN3, FGFR1, KLHL41, FNDC3B, POR, HIVEP2, FLNC, TRAFD1, ANO6, ATP8B1, NAV2, SIK2, BCL6, INSR, ARID1A, ENO1, CLIC4, SCFD2, PAG1, MAP2K1, DIP2C, ACTA1, SGMS2, PVR, RTN4, PHF20, PTPN1, MAP1B, COP1, ANKRD13A, SHB, DGKD, BMERB1, ITGA7, STK17A, PCGF5, YAP1, TSPAN9, PDLIM3, B4GALT5, SLC39A10, STAT3, GSE1, MSN, FADS3, PTBP3, ASAP1, STRN, CAV1, MAPK4, VMP1, FERMT2, LMCD1, ACTB, SAMD8, KDM4B, RAB11FIP3, ST3GAL6, ELF1, FMNL2, CDIN1, HP1BP3, ENAH, ARHGEF12, UBAP1, SIK3, PALM2AKAP2, FLNA, PTK2, ADCY9, ACOT9, RAB6A, CBFB, TIMP1, IQCJ-SCHIP1, SMG1, RHEB, KIF1B, ACTR3, LATS2, SMC5, LRRFIP1, ASCC2, NR4A3, MAPK8IP3, TTLL11, SH3PXD2A, PDLIM7, ADAMTS9, FAM13B, ELL2, CRK, PCNT, PARD3, SAT1, GAS7, RBPMS2, EEF1D, ZNF586, ANGPTL4, ACTN1, ZFAND3, RAMP1, XPR1, MAML2, OGDH, DES, VPS13D, AP1S2, TSC22D2, PDE4D, SIRAL1, OPHN1, A4GALT, STRIP2, ANKRD2, SBNO2, GRAMD4, GBE1, CYRIB, EIF2AK3, DENND2C, PPP1R42, STK38, ABTB2, DCBLD2, NFIC, MET, LARGE1, ADAM19, FNIP2, FARP1, ZFYVE28, C1QTNF1, ATP11A, BAZ1A, RALY, TUBB6, AHDC1, MYO9B, ADGRL3, OSMR, HDAC7, CD63, RAP1B, ANKRD1, MYL9, STK39, ETV1, TGM2, ALPK3, GOLIM4, LRRC8B, HRH2, RUFY3, TBL1XR1, ABHD2, PTPRE, MSRB3, MRTFA, HIF1A, HIPK2, BCAR1, PLIN2, CAPZB, ARFGAP3, NCAM1, DEAF1, REDIC1, PCDH9, SFMBT2, CACNA1C, ST6GAL1, DLGAP4, MYO1D, INTS6, CSRP3, PUM3, NIBAN1, BANP, MARCHF3, CALD1, SACS, MYCBP, GTF2IRD1, TEAD4, ZDHHC14, PPP3CA, ACTN2, SMURF1, CTBP2, NAP1L1, OTUD7A, ARHGAP5, FAM177A1, MPRIP, ELF3, MEIS1, NPAS2, PKM, THBS1, PXYLP1, MYO18B, AOPEP, FAM219A, PDE10A, SH3RF1, STX12, XYLT1, IGF1R, PTPRJ, COL4A1, MAST2, TEP1, BMPR1A, MIDN, USP12, ACTN4, DDX5, UGP2, FN1, DMPK, PPARD, AGO2, MAP4K4, RRAS2, BACH1, MAP3K20, DIAPH1

Column: 41586_2022_5060_MOESM15_ESM.xlsx-vCM4-gene
Genes (15): COL6A3, COL1A2, TECRL, SPARCL1, DLC1, CORIN, MGP, PCDH7, SEMA5A, FN1, DCN, PDE1A, CTNND2, MAML3, PLCG2

Column: 41586_2022_5060_MOESM15_ESM.xlsx-vCM5-gene
Genes (245): PLCL1, MYO1D, SHTN1, CCNJL, AP1S2, MAP3K14, MCU, STXBP6, DCP1B, STEAP4, PLIN2, ZNRF1, SMAD3, GLI3, SH3PXD2A, DAAM1, B4GALT5, PHACTR3, ATP2B4, TRMT9B, CDC14B, KLF7, ABCA1, FNIP2, MYH6, GPC4, DOCK4, ADAM9, DAB2IP, PHACTR2, PDLIM5, DAB1, MID1, RNF10, CECR2, CACNA1C, PLPP1, TOGARAM2, PLCL2, ABCD3, STK3, GATA4, PPFIBP1, YBX3, TECRL, IQCJ-SCHIP1, STAU1, CACHD1, RNF122, BCL6, NIBAN1, FERMT2, STAT3, NUDT4, ADAMTS9, CAMK1D, HIVEP2, SLC2A13, A2M, MEGF9, B4GALT1, TMEM164, MYO18A, ANK3, STRIP2, GRAMD4, ANXA11, MAP1B, COL19A1, SBNO2, FLOT1, KLHL8, DIP2C, SIK2, IL1RAP, VIPR2, CD55, GOLPH3, LPCAT3, PIKFYVE, RASAL2, CDK17, SH3GLB1, CEBPD, ETV6, UTRN, MRTFA, PHACTR4, MAP3K8, ATP1A1, SPPL2A, TOX, ADRA1A, PLEKHA7, ALPK1, FGD4, LRMDA, NRIP1, GRIP1, ACTR3, PPP3CA, THBS1, TMEM165, GNAO1, PCNT, NAV2, PRRC2B, KIF26B, ASAP3, RRAD, ZNF608, MET, DNM2, GAS6, ETS2, ABHD3, KCNQ1, EMC10, ARHGEF3, CYRIB, MGAT5, PGM1, LIMS1, SFMBT2, ATF7, HIF1A, RAB31, TBL1XR1, IL1RAPL1, DYSF, MSN, SNX1, PHLDB2, DTNA, ANGPTL4, NOD1, GAREM1, ZCCHC24, VAPA, SH3RF3, SSBP3, SLC39A14, ENTREP1, LRP1, SPTB, PDLIM3, PDE11A, CCDC85A, C1QTNF1, NT5C2, ADAM32, PDE4B, HK1, ZFYVE28, CDK6, HSPB8, EXTL3, CLIC5, PACS1, FAM177A1, MAN1C1, PPP1R3C, TSPAN18, ENOX1, GFOD1, SERPINB1, PPP2R5C, MAPK4, PHACTR1, ELF3, FYB2, PXDNL, OSBPL3, RHBDL2, RAMP1, MEIS1, PITPNC1, TEAD1, PITPNM2, KCND3, FADS3, ATP11A, PTP4A3, ADAM19, FAM20C, MBOAT2, PPP3CC, VAT1L, SLCO5A1, RILPL1, SAT1, EDA, COQ8A, VPS13D, SEMA4B, ABCC5, DDX5, LRP5, LRRC8C, EHD4, PKIA, NAMPT, GRAMD1B, ACSS2, FOSL2, NRP1, YAP1, PVR, BMPR1B, LDLR, LRRC7, H6PD, RALGAPA2, FNBP1L, IFNGR1, EPAS1, RBPMS, INTS10, NCOA1, LHFPL6, PTP4A2, GPI, IDH1, EML1, TRIM63, GALNTL6, ALPK2, ABCC9, GADD45B, NUP98, CDK8, TIMP2, ICA1, SH3RF1, LUZP1, ST6GAL1, COL23A1, KANK2, GAS7, ACTN1, PTPRE, SPRED1, GALNT14, HRH2, TGM2
